Gene lists read by software from the paper's tables and supplementary files (Rummagene). Names were converted to human gene symbols, whatever the organism studied; row order is not kept.

Genes (5): NGF, IL6, IDO1, CXCR4, BDNF
Column: 13287_2021_Article_2240.nxml--Unnamed_0
Caption: condition on the trophic factor expression in hpDPSCs compared with the stationary condition (Table **1**)  The effect of the rotating condition on the trophic factor expression compared with the stationary condition in hpDPSCs by RT-PCRGM-CSFCXCR4NGFBDNFIDOPTGETGF-β1IL-6

Paper: PMC8164249
